Paper: PMC9515185
Source: Rummagene, which extracts columns of genes from supplementary tables. Genes are given as human symbols even where the study used another organism, and not in the table's order.

Column: 41467_2022_33352_MOESM4_ESM.xlsx-Fig_3b-Unnamed_2
Genes (249): ABLIM1, ACSL3, ACTB, ACTR1B, AGPAT3, AKT1, ALDH9A1, ALG3, ANAPC1, ANAPC11, AP1AR, AP3M1, APBA3, APEX1, ARPP19, ATAT1, ATM, ATP1A2, ATP1B3, ATP2A2, ATP5F1A, ATP5MG, BAZ1B, BCL10, BECN1, BMPR2, C21orf91, CAMKK2, CAPNS1, CBX3, CCN1, CCNG1, CCNYL1, CCZ1B, CDC50A, CDC73, COL4A1, COX5A, CREBBP, CTC1, CTDSPL, CTDSPL2, CUL1, CUL2, CUL5, CYP26B1, DAZAP2, DCAF6, DCBLD1, DDAH1, DDX21, DEAF1, DNMT1, DOLK, DPY19L4, EDEM1, EEF1A1, EGR2, EIF5A, EIF5AL1, ESR1, EWSR1, FAM221A, FARSB, FBXL15, FGFR3, FKBP5, FLT1, FOXN2, FOXP1, FXN, FZD8, GDE1, GFOD1, GNA13, GNG5, GOSR1, GRB2, GRHL1, GTF2H1, GTPBP1, H2AC18, H2AZ2, H3-3A, H4C15, H4C3, HACD3, HMGB1, HMGN1, HOXA1, HS3ST2, HSPA14, IARS1, ID1, IGF1R, IGF2, IMPDH1, INSIG1, ITM2B, JPH1, KANK1, KATNBL1, KBTBD8, KDELR2, KDM6B, KLHL15, KPNA2, LDHB, LIN28B, LIX1L, LRRC41, MACROH2A1, MAFG, MAP4, MAP7D1, MAPK1IP1L, MAPK6, MBIP, MED12, MITD1, MKLN1, MMP13, MORF4L2, MRPS33, MTARC1, MTCL2, MTO1, MTOR, N4BP2, NCOR2, NDE1, NDUFA2, NDUFA9, NDUFC2, NFIA, NIP7, NLRP3, NOP2, NSF, NTAN1, NUDCD2, ODC1, ORC2, ORC5, ORMDL1, OXA1L, OXCT1, PAFAH1B1, PANK3, PAPSS1, PATZ1, PCBP1, PCBP2, PFN2, PIKFYVE, PLK1, PNRC1, PPM1H, PPP1CB, PPP3CA, PRDX1, PRELID3B, PRRC2C, PSMA2, PSMA5, PSMG2, PTP4A1, PTPN9, QKI, QSER1, RAB33B, RAB5C, RAD51C, RAP1B, RAP2C, RARS1, RAVER2, RB1, RCN2, RHPN2, RIOK2, RLIM, RPL10, RPL10A, RPL14, RPL15, RPL19, RPL21, RPL26, RPL31, RPL36A, RPL39L, RPL5, RPL7, RPL7A, RPL7L1, RPLP1, RPS15, RPS15A, RPS27, RPS8, RRM2, S100A10, SAP30L, SAT1, SEPSECS, SERBP1, SET, SF3B3, SGTB, SLC17A8, SMAD7, SMARCA5, SMCHD1, SMG1, SMPDL3B, SNRNP27, SNX4, SRD5A3, SREK1IP1, TAPBP, TCP1, TERF2IP, TEX264, THAP2, TM9SF3, TMED4, TSC22D1, UBA2, UBB, UBE2E3, UBN2, UBQLN1, UBXN2B, UNC50, USP1, UTP4, VCP, VPS45, WDR4, WTIP, XRCC5, XRCC6, YBX3, YTHDC1, YWHAE, ZNF215, ZNF511, ZZEF1

Column: 41467_2022_33352_MOESM4_ESM.xlsx-Fig_3b-Unnamed_5
Genes (590): A1BG, ABCE1, ABL2, ACADSB, ACE2, ACO1, ACOT7, ACTA1, ACVR2A, ACVR2B, ADAM23, ADAMTS18, ADAMTS8, ADNP2, AFF2, AGPS, AHCYL2, AHR, AKAP11, ALKAL2, ALS2, ANGPTL7, ANKRD50, ANKRD52, ANO6, APBB2, APOOL, APPBP2, ARB2A, ARFGEF3, ARID5B, ARK2N, ARL5B, ASAP2, ASCC3, ASTN1, ASXL1, ATF6, ATG12, ATG2B, ATP1B1, ATP2A2, ATP6V0D2, ATP6V1B2, ATP8A1, ATRN, ATXN1, ATXN7, ATXN7L1, BACH2, BAP1, BBS10, BCAT1, BCKDHB, BCL9, BEND3, BHLHE40, BICD2, BICRAL, BMPR2, BRD3, BTF3L4, BTN2A1, BTNL3, C1orf21, C2orf69, C4orf46, C5orf24, CA13, CACNA1B, CALCR, CBL, CCDC18, CCDC6, CCDC71L, CCDC85A, CCND2, CCNE2, CCNYL1, CD163, CD274, CD80, CDC14A, CDC25A, CDC25C, CDC42EP3, CDK13, CDK2AP2, CDKN3, CDS2, CDV3, CDYL, CELF1, CFAP20DC, CHIC1, CHML, CHP1, CLASP2, CLCN5, CLDND1, CLIP2, CLOCK, COG3, COX11, COX6B1, CREBRF, CRK, CRLF3, CSMD3, CSTA, CTBP2, CTCF, CTNND2, CUL3, CUX2, CXCL12, CYP1B1, CYP26B1, DAPK1, DCAF15, DCP2, DEK, DENND11, DENND5B, DICER1, DIP2B, DLAT, DLC1, DLX5, DMWD, DNAAF5, DNAJC13, DNAJC28, DNAJC8, DOCK10, DPY19L1, DSTYK, DTL, DUSP6, E2F3, EDEM1, EIF4E, EIF4EBP2, ELAVL2, ELAVL4, ELMO2, ELMOD1, EPHA2, EPHA7, ERBIN, ERG, ERO1A, ESRRG, EVI5, EVI5L, EXOC5, FAM161A, FAM168B, FAM24A, FBXL19, FBXL20, FHIP2A, FLT1, FNBP1L, FNDC3B, FNDC9, FNIP2, FOSB, FOXA1, FOXC1, FOXJ3, FOXN3, FOXP1, FZD3, FZD8, GABPB1, GABRA5, GATA6, GATAD2B, GDAP2, GGCX, GJC1, GLCCI1, GLRA2, GNA13, GNAI1, GNL1, GPM6B, GPR137B, GRSF1, GYG1, H2AZ1, H2AZ2, HCAR3, HDAC4, HDGF, HECA, HEMK1, HIPK1, HLTF, HMGB1, HNRNPAB, HNRNPD, HNRNPDL, HNRNPF, HOXB5, HS2ST1, HS6ST2, HSPA13, HSPA4, HTR2C, IBA57, ICE2, IDE, IER3IP1, IGF1R, IGSF6, INSYN2A, IPO5, IRF6, IRS2, ITGA11, ITGA6, JAGN1, JAZF1, KCNJ2, KCNS1, KCTD3, KDR, KEAP1, KIAA1549, KIAA1549L, KIDINS220, KIF1C, KIF3A, KLF11, KLF5, KLF6, KLF9, KLHL20, KMO, LAMTOR3, LATS2, LBR, LDLRAD4, LETM1, LGR4, LHFPL6, LHX1, LONRF2, LOXL1, LPAR3, LPIN2, LPL, LPP, LRRC8A, LRRK2, LUC7L3, LY9, LYPLA1, MACC1, MACO1, MALT1, MAP2K4, MAP3K2, MAP4K4, MAPK1, MAPK14, MAPK8, MAPK9, MARCHF6, MAT2A, MCL1, MCM3, MDFIC, MDM4, MED13, MED26, MEGF11, MEOX2, MFF, MIB1, MIER1, MIER3, MIMS1, MKLN1, MN1, MSANTD4, MSL2, MYBL1, MYH10, MYO5A, MYRIP, NAMPT, NAP1L2, NDFIP2, NDST4, NDUFB5, NECAB1, NECTIN1, NEXMIF, NFYB, NPTX1, NR0B2, NR3C1, NRCAM, NRP1, NRXN1, NUDT12, NUDT13, NUFIP2, OGT, OLFM1, OPA3, OSBPL11, OSTF1, OTULIN, PABPC4, PAPPA, PAQR5, PAQR7, PCDH17, PCDH8, PCDH9, PDCD4, PDGFRA, PDGFRB, PDS5B, PEG3, PERP, PEX11A, PEX5, PGAM4, PGK1, PGM2L1, PGRMC2, PHLPP1, PHLPP2, PHYHIPL, PIGW, PIKFYVE, PITPNA, PITPNB, PLAG1, PLCB4, PLEK, PLEKHA8, PLEKHF2, PLXDC1, PLXNA3, PLXNA4, PMP2, POFUT4, POLR3F, POU3F2, POU4F2, PPARA, PPARGC1A, PPM1H, PPP1R15B, PPP1R21, PRELID2, PREPL, PRKAA2, PRKAB1, PRKACB, PRKCA, PRKCB, PRKCE, PRKCI, PRKD1, PRND, PRP4K, PSMD11, PSMD9, PTCH1, PTEN, PTP4A1, PTPN11, PTPN2, PTPRD, PXT1, QKI, QSER1, RAB22A, RAB27B, RAB8B, RAB9B, RAD23B, RALGPS1, RANBP6, RARB, RASSF2, RBFOX1, RBM12, RBM24, RBM28, RBM7, RC3H1, RDH10, RFTN1, RFX1, RHOBTB1, RIMOC1, RIMS1, RIMS3, RIN2, RMND5A, RNF145, RNF38, RNFT1, RNMT, RO60, RPL12, RPL22, RSAD2, RSPO2, RWDD4, SAMD8, SAMTOR, SAXO6, SCD, SCD5, SCHIP1, SCP2, SDC2, SELE, SELENOI, SEMA3E, SEMA6A, SERPINB9, SFMBT2, SFPQ, SHC1, SIAH2, SIK1, SIM1, SIRAL1, SIRT1, SLC11A2, SLC15A2, SLC17A6, SLC18A2, SLC19A2, SLC20A1, SLC22A15, SLC25A3, SLC25A31, SLC26A7, SLC30A7, SLC35B4, SLC35D1, SLC38A2, SLC39A9, SLC5A3, SLC6A17, SLC7A2, SMIM7, SMUG1, SNAP29, SNAPIN, SNRK, SOCS6, SOX11, SOX5, SOX9, SP1, SP4, SPAG9, SPATA6L, SPG7, SPOPL, SPRYD4, SSR1, ST3GAL3, ST3GAL6, ST8SIA2, STAT4, STAT5A, STIMATE, STK3, STK35, STRN, STUM, STX6, STXBP2, SUPT6H, SVBP, SYNC, SYS1, SYT4, SYT9, TAB2, TAC1, TADA1, TAF12, TAPT1, TBL1XR1, TBX18, TBX21, TCF4, TCF7L1, TENM4, TET1, TFAM, TFAP2B, TFDP2, TFRC, TGFB2, THSD4, TIAM1, TLN2, TM4SF1, TM9SF3, TMEM121B, TMEM170B, TMF1, TMOD3, TNFSF4, TNKS2, TNS3, TRAM1, TRAM2, TRHDE, TRIM25, TRMT112, TRUB1, TSHZ3, TTC14, TTR, TXLNA, UBAP1, UBASH3B, UBE2G1, UBE2K, UBR2, UGT1A4, UNC119B, UPRT, USP53, UTRN, VAC14, VAMP4, VANGL1, VSIG8, WDFY3, WDR33, WDR37, WDR43, WDR44, WDR91, WTAP, WWTR1, XPO4, XPOT, XPR1, YAP1, YME1L1, YPEL5, YRDC, YTHDF2, YWHAG, ZBTB34, ZC3H4, ZC3H6, ZC3HC1, ZCCHC14, ZCCHC24, ZCCHC3, ZDHHC21, ZEB1, ZEB2, ZFP91, ZFPM2, ZFR, ZMAT3, ZMPSTE24, ZNF148, ZNF19, ZNF230, ZNF24, ZNF248, ZNF292, ZNF516, ZNF609, ZNF621, ZNF705D, ZNF793, ZNF805, ZYG11B

Column: 41467_2022_33352_MOESM4_ESM.xlsx-Fig_3b-Unnamed_8
Genes (294): AASDHPPT, ABHD13, ACADSB, ACBD3, ACBD7, ACTG2, ACVR2B, AKT2, ANO1, ANTXR2, AP1G1, AP4E1, APPBP2, ARHGAP32, ARID2, ARRDC2, ATP13A3, ATP6V0A2, B3GLCT, BCKDHA, BICD2, BKGD, BMI1, BMP1, BMPR2, BNIP2, BRMS1L, BRWD1, BTBD7, BTF3L4, C12orf76, C1orf21, C6orf120, CAMSAP2, CAPZA1, CAV1, CBY3, CCDC6, CD2AP, CDH2, CDK19, CDK6, CDKN1B, CERT1, CFL2, CHAC1, CHD4, CHD6, CLASP2, CLCN5, CNOT10, CNTNAP2, COL4A4, CSE1L, CTDSPL2, CUL4B, CXCL3, DARS1, DCAF7, DCP2, DIP2C, DISC1, DNAL1, DNMT3A, DYRK1A, EIF4G2, ELF1, ELL2, EP300, EPB41L4B, EPC2, FAM20B, FERMT2, FMO2, FMR1, FOXA1, FOXM1, FOXR2, FSCN3, FXR1, FZD3, FZD6, GAD1, GATAD2B, GIGYF1, GMEB2, GOT2, GYG1, H3C15, HBEGF, HECTD2, HNF1B, HNRNPA1, HOOK3, IGF1R, IGF2BP1, IGSF11, IL6ST, INPP4A, ITGA9, ITPKB, ITSN1, KCND2, KCNJ10, KIAA1210, KIAA1549L, KLHL11, KMT5A, KPNA1, KSR2, LCOR, LHCGR, LIMCH1, LIN28B, LRCH2, LRP6, LRPPRC, LUC7L3, MAMDC2, MAPK1, MBNL2, MBNL3, MC2R, MCCC2, METAP2, MIA3, MIB1, MITF, MPEG1, MRPL35, MSL2, MTF2, MTMR6, MXD1, MYO5A, NAA15, NAA50, NECTIN4, NEMP1, NEUROD1, NFYB, NIPSNAP3B, NLGN4Y, NLN, NR4A3, NRN1, NTNG1, NUDC, NUDT7, NXPH1, ONECUT2, ONECUT3, OSBPL11, OSTM1, OTUD3, OTULIN, PARP11, PCSK2, PEG3, PHF20, PHKA1, PLEKHF2, PLEKHH2, PLXDC1, PM20D2, POLD3, POLR1F, PPFIBP1, PPT1, PRKAR1A, PRPF38B, PRTG, PTBP1, PTCD3, PTCH1, PTPN12, PTPN13, PTPN2, PTPRK, PURB, PXDN, RAB11FIP1, RAB39A, RAB3B, RAB3GAP2, RAC1, RALGAPB, RANBP6, RASAL2, RBX1, RIMBP2, RNF125, RNF157, RNF38, RNMT, ROR2, RSBN1, RTTN, RUFY2, RWDD4, SAMTOR, SEH1L, SENP5, SEPHS1, SERPINE2, SERTAD2, SERTM1, SET, SHANK2, SIX4, SLAMF1, SLC16A9, SLC1A2, SLC25A32, SLC2A13, SLC30A7, SLC35B4, SLC35F1, SLC6A5, SLC7A5, SLCO2A1, SLTM, SOCS2, SOCS5, SOX11, SOX3, SOX5, SPAG16, SPCS2, SPPL3, SPRED1, SPTY2D1, SRA1, SRCAP, SRGN, SRPRA, ST13, STX16, STX6, SUFU, TAF4, TCAIM, TDRD9, TEX30, THAP10, TIPARP, TJAP1, TJP1, TLK1, TLN2, TMED5, TMED7, TMEM106B, TMEM181, TMEM242, TMEM26, TMEM87A, TRAPPC8, TRIM23, TRPS1, TRUB1, TSPAN7, TYMS, U2SURP, UBASH3B, UBE2K, UBL3, UBLCP1, UHMK1, USP31, VANGL1, VMA21, VN1R1, WAPL, WDFY1, WDR20, WWP1, XPNPEP3, XPR1, YWHAG, ZC3H12B, ZC3H6, ZDHHC21, ZFAND5, ZFHX3, ZFP91, ZNF106, ZNF148, ZNF280B, ZNF503, ZNF516, ZNF585B, ZNF607, ZNF615

Column: 41467_2022_33352_MOESM4_ESM.xlsx-Fig_3b-Unnamed_11
Genes (219): ABCE1, ADAM12, AKT2, AMER1, AMFR, ANGPTL4, ASXL2, B4GALT5, BACE1, BBC3, BCL2, BMP1, BTG2, C1QTNF6, C21orf91, CALM3, CALU, CAND1, CASP8, CBX2, CBX6, CCDC117, CCNA2, CCND2, CCNT2, CCSAP, CDC23, CDC42, CDC42SE1, CDK6, CECR2, CIT, CLDN1, CNBP, COL10A1, COL15A1, COL1A1, COL2A1, COL3A1, COL4A1, COL4A2, COL4A5, COL4A6, COL5A2, COL5A3, COL7A1, COLEC10, COMMD2, COX7A2L, CSGALNACT2, CSRNP2, CTC1, CTNNBIP1, DDX6, DNAJB11, DNMT1, DNMT3A, DNMT3B, DSC2, DUSP2, DYNLT1, EEIG2, EMP1, ENPP2, ENTPD1, EPHX2, ESR1, FAM193A, FBN1, FBRS, FEM1B, FGA, FGB, FGG, FJX1, FOS, FRK, FSCN1, GARIN1A, GAS2L3, GATA3, GLDN, GOLGA7, GRN, GSK3B, HDAC4, HDGF, HECW1, HMGA2, HP1BP3, IFIH1, IFNG, IFRD1, IL32, IMPDH1, INSIG1, ISG20L2, ITGA6, ITGB1, KCTD15, KIAA1671, KLHDC3, LAMC2, LIMS1, LOX, LOXL2, LOXL4, LRP10, MAP2K6, MAPKBP1, MAZ, MCL1, MDM2, MIDEAS, MKI67, MMP15, MMP2, MMP24, MMP9, MORF4L1, MORF4L2, MRM3, MRPS35, MXD1, MYCN, NAA40, NASP, NCOA3, NEDD9, NID1, NKIRAS2, NNT, NOTCH2, NREP, NUS1, OTUD4, P3H1, PDGFA, PDGFB, PDGFC, PDGFRA, PDGFRB, PER1, PHACTR2, PIGN, PIGS, PIK3CG, PIK3R1, PLAG1, PPARD, PPP1R13B, PPY, PRKAA1, PRY, PRY2, PTEN, PTP4A1, R3HDM4, RAB11FIP1, RAB40C, RACK1, RAET1L, RAX, REL, REST, RIOK3, RNF138, RPL22, RPS4X, RSL24D1, RTL6, RUNDC3B, S100B, SCAF8, SEC31A, SERPINH1, SFPQ, SGK1, SH3GLB1, SLC16A1, SLC29A2, SLC2A14, SMARCC1, SNAI3, SNX24, SOX12, SP1, SPARC, SPRTN, TBX21, TCL1A, TDG, TESPA1, TET1, TET2, TET3, TGFB1, TGFB2, TGFB3, TGIF2, TMEM237, TMTC3, TPD52L2, TPT1, TRAM2, TRIM72, TUBB2A, ULBP2, VEGFA, VHL, WDR26, WWTR1, YAE1, YY2, ZBTB5, ZFP91, ZFPM1, ZNF286A, ZNF850

Column: 41467_2022_33352_MOESM4_ESM.xlsx-Fig_3b-Unnamed_14
Genes (63): ABHD15, ANKRD33B, ARID1A, CLTC, DST, FASLG, FLNB, FOCAD, G6PC1, GAS1, GBF1, GID4, GRHL1, HNRNPC, HOMER2, HOXA13, HS3ST3B1, IDS, IFTAP, IL5RA, INTS3, KANSL1, KPNA2, LNPEP, MAML3, MAT1A, MGAT5, MKLN1, MRI1, MTF2, NAPEPLD, NBEA, NFYB, NGDN, NIPAL2, NRF1, NTRK3, PANK3, PCGF3, PJA2, QSOX2, RAD50, RCAN2, RPS4X, RPS6KA5, RREB1, RTL6, RTP4, SETX, SKIL, SLC40A1, SMIM13, SRCAP, SRSF2, SS18, TAS2R30, TCF7L2, TESK2, TMED10, UCHL5, WDR17, WSCD2, YWHAG

Column: 41467_2022_Article_33352.nxml--List_of_the_genes_targeted_by_both_miR-100-5p_and_miR-29b-3p_in_humans
Caption: Next, based on the remarkable changes in membrane fatty acids (Fig. **2**)  List of the genes targeted by both miR-29b-3p and miR-100-5p in humansINSIG1YWHAEMORF4L2SETPRRC2CESR1CCNYL1DNMT1C21orf91COL4A1IMPDH1YBX3PTP4A1CTC1NFIA
Genes (15): C21orf91, CCNYL1, COL4A1, CTC1, DNMT1, ESR1, IMPDH1, INSIG1, MORF4L2, NFIA, PRRC2C, PTP4A1, SET, YBX3, YWHAE
